Paper: PMC12857983
Gene lists read by software from the paper's tables and supplementary files (Rummagene). Names were converted to human gene symbols, whatever the organism studied; row order is not kept.

Column: pone.0342162.s010.xlsx-Sheet1-logFC
Genes (179): EPHA4, RPS6KA1, PEAK1, MAPK6, SIK3, PINK1, CDK12, DYRK1B, PRKCB, STK39, MTOR, ROCK2, DDR1, CDKL3, MYLK, STK35, NEK2, NEK11, PLK4, NEK6, FGFR1, PDK2, PBK, RIPK4, KIT, ABL1, PRKD1, MAP3K20, RIPK2, BUB1B, ALPK3, INSR, SYK, CSNK1G2, PRP4K, TYRO3, SPEG, FYN, EPHA6, CDC7, MAPK9, PTK7, HSPB8, CDK18, VRK2, STK40, EPHB4, FASTKD1, ROR1, BRD2, COQ8A, EPHA7, TTK, BUB1, TYK2, GSK3B, PHKG2, LATS2, PRKCI, PRKCZ, HIPK1, NRK, MAPK4, HUS1, TESK1, PRKD2, ERBB2, EPHA3, ACVRL1, GRK5, LIMK1, CDKL1, VRK1, NTRK2, PRAG1, MAPKAPK5, SNRK, SMG1, TNIK, MAP2K2, PNCK, GRK2, NPR1, FES, DCLK1, HPRT1, MAPK13, ERBB3, HIPK3, AURKA, MINK1, FASTKD4, MAST2, TEK, PXK, GAPDH, BMPR1A, GUSB, PHKG1, DMPK, CDC42BPA, CDK8, SRPK1, TLK1, GSK3A, STK33, RAF1, SRPK2, CLK2, ULK3, CDK5, ATR, TRIO, ILK, SRPK3, CSK, STK32B, NEK3, ADCK2, PRKX, PRKCA, BMPR2, MASTL, MAP3K11, NEK7, DDR2, PRKAA2, CDK10, FASTKD3, MARK2, AKT3, PDK1, CHEK1, MAP4K5, PRKACB, EIF2AK1, TTBK2, PKDCC, SIK2, ROR2, AKT2, NLK, PRKDC, RPS6KA4, CIT, ADCK5, NPR2, TIE1, TRIM24, CAMK1, MUSK, PGK1, CHEK2, HASPIN, ROCK1, DCLK2, PAK4, BLK, DYRK2, CDK1, AURKB, EPHA1, NEK9, MARK3, POMK, CDK2, PRKG1, CDK20, TGFBR2, GRK6, STK26, CAMK2G, PLK1, YES1, TTN, CSNK1G1, TRRAP, PDK4, PKMYT1
